Gene lists read by software from the paper's tables and supplementary files (Rummagene). Names were converted to human gene symbols, whatever the organism studied; row order is not kept.

Genes (84): AHRR, ARHGDIA, AUTS2, BCOR, BMF, C14orf93, CDKN1B, CLIP1, CSNK1E, DCAKD, GBA1, GGA1, HACD3, HEXIM1, HEXIM2, HOXB6, HOXB7, HOXB8, HOXC10, HOXC11, HOXC4, HOXC5, HOXC8, ID3, IER2, IFT140, IGFBP5, IRF2BPL, KDM2B, KEAP1, LDB1, LPAR5, MAZ, MECOM, MKNK2, MSL1, MXRA7, NBPF10, NBPF20, NOTCH2, P4HB, PCOLCE2, PDE4D, PDE4DIP, PDXK, PIEZO1, PPRC1, PRCD, PRMT1, PRR14, PRRT2, RAD51B, RBFOX2, RHOU, RNF220, RNF43, RPRD2, S100PBP, SAE1, SAMD11, SCUBE1, SEMA3C, SEPTIN6, SKAP1, SLC1A5, SLC25A21, SLC39A1, SP1, TNRC18, TOB2, TRAF3IP2, TSPO, TUBA1C, UNC5B, USP32, WLS, WWOX, YARS1, ZBTB38, ZC3H4, ZIC5, ZNF747, ZNF764, ZNF768
Column: pone.0154070.s003.xlsx-Sheet1-Unnamed_0
Caption: by these criteria encompass 773 insertions (6.7% of total insertions), and are shown in **S1 Table**  Top 100 insertion sites from nearest gene analysis in MCF-7 cells showing gene location, number and position of insertions in the cluster, and statistical significance.Genes that are known cancer drivers are highlighted in green.(XLSX)  Click here for additional data file

Paper: PMC4838236
